Paper: PMC7672590
Source: Rummagene, which extracts columns of genes from supplementary tables. Genes are given as human symbols even where the study used another organism, and not in the table's order.

Column: ijms-21-07812.nxml--Official_Gene_Symbol
Genes (7): ATXN10, CRIM1, CSNK1G3, GUCY1A2, LPP, RHOBTB3, STIL
